Paper: PMC11369598
Source: Rummagene, which extracts columns of genes from supplementary tables. Genes are given as human symbols even where the study used another organism, and not in the table's order.

Column: bcd-23-0182_table_s3_suppst3.xlsx-Table_S3B-Table_S3B_DESeq2_model_of_differentially_interacting_proteins_between_KLHL6_wildtype_positive_fold-change_versus_EmGFP_control_purifications; bcd-23-0182_table_s3_suppst3.xlsx-Table_S3C-Table_S3C_DESeq2_model_of_differentially_interacting_proteins_between_KLHL6_wildtype_positive_fold-change_and_KLHL6-L65P_purifications; bcd-23-0182_table_s3_suppst3.xlsx-Table_S3D-Table_S3D_DESeq2_model_of_differentially_interacting_proteins_between_KLHL6_wildtype_positive_fold-change_and_KLHL6-L90F_purifications; bcd-23-0182_table_s3_suppst3.xlsx-Table_S3E-Table_S3E_DESeq2_model_of_differentially_interacting_proteins_between_KLHL6_wildtype_positive_fold-change_and_KLHL6-E568K_purifications
Genes (1011): AARS1, AASDHPPT, ABCE1, ABCF1, ABHD14B, ABTB1, ACAA2, ACACA, ACACB, ACADM, ACAT1, ACLY, ACO2, ACSL3, ACSL4, ACTB, ACTC1, ACTN4, ACTR2, ACTR3, ADRM1, AFG3L2, AHCY, AHSA1, AICDA, AIFM1, AIMP1, AIMP2, AIP, AK2, AKAP11, AKAP8, AKAP8L, AKR1A1, AKR1B1, ALB, ALDH18A1, ALDOA, ALDOC, ALG1, ALMS1, ALYREF, ANP32A, ANP32B, ANP32E, ANXA11, ANXA5, ANXA6, APEH, APEX1, APMAP, APRT, ARCN1, ARF3, ARHGDIA, ARHGDIB, ARL8B, ARPC1B, ARPC2, ARPC3, ARPC4, ASNS, ASPM, ATAD3A, ATIC, ATL2, ATP1A1, ATP1A2, ATP1B3, ATP2A2, ATP2A3, ATP2B1, ATP5F1A, ATP5F1B, ATP5F1C, ATP5F1D, ATP5IF1, ATP5ME, ATP5MF, ATP5MG, ATP5PB, ATP5PD, ATP5PF, ATP5PO, ATP6V1A, ATXN10, ATXN2L, B2M, BAG2, BAG4, BAG5, BAG6, BANF1, BANK1, BASP1, BAX, BCAT1, BCLAF1, BEND4, BLMH, BPNT1, BRI3BP, BSG, BTF3, BUB3, BZW1, BZW2, C1QBP, CACYBP, CAD, CALM1, CALM2, CALR, CALU, CAND1, CANX, CAP1, CAPRIN1, CAPZA1, CAPZB, CASP12, CCAR2, CCT2, CCT3, CCT4, CCT5, CCT6A, CCT7, CCT8, CD37, CD74, CD79A, CD79B, CD84, CDC123, CDC37, CDC42, CDK1, CDV3, CFL1, CHAMP1, CHD7, CHI3L2, CHLSN, CHORDC1, CKAP5, CLIC1, CLIC4, CLTC, CNBP, CNOT8, CNP, COPA, COPB1, COPB2, COPS2, COPS3, COPS4, COPS5, COPS6, COPS7A, COPS7B, COPS8, COPS9, CORO1A, COTL1, COX4I1, COX5A, COX5B, COX6C, COXFA4, CPNE3, CPSF6, CS, CSE1L, CSK, CTCF, CTPS1, CUL3, CXCR4, CYB5R3, CYFIP2, CYRIB, DARS1, DBI, DBNL, DBT, DCD, DCK, DDB1, DDOST, DDX1, DDX17, DDX18, DDX20, DDX21, DDX24, DDX39A, DDX39B, DDX3X, DDX5, DDX6, DENR, DHX15, DHX9, DLAT, DLD, DLST, DNAJA1, DNAJA2, DNAJA3, DNAJB2, DNAJB6, DNAJC13, DNAJC8, DNM1L, DNMT1, DOCK2, DPM1, DPM3, DPP3, DPY30, DPYSL2, DUT, DYNC1H1, DYNC1I2, DYNC1LI1, DYNLL1, DYNLL2, ECH1, ECI1, EEF1A1, EEF1A2, EEF1B2, EEF1D, EEF1E1, EEF1G, EEF2, EFTUD2, EIF1, EIF1AY, EIF2A, EIF2S1, EIF2S2, EIF2S3, EIF3A, EIF3B, EIF3C, EIF3E, EIF3F, EIF3G, EIF3I, EIF3K, EIF3L, EIF3M, EIF4A1, EIF4A2, EIF4B, EIF4E, EIF4G1, EIF4G2, EIF4H, EIF5A, EIF5B, EIF6, ELAVL1, ELOB, ELOC, ELP3, EMD, ENO1, ENO2, ENSA, EPRS1, ERH, ERP29, ESD, ESYT1, ETF1, ETFA, ETFB, EWSR1, EXTL3, EZR, FABP5, FAF2, FAM161A, FAM162A, FANCI, FAR1, FARSB, FASN, FAU, FBL, FCRLA, FDFT1, FDPS, FEN1, FH, FKBP3, FKBP4, FLG2, FLNA, FUBP1, FUS, G3BP1, G3BP2, GANAB, GAPDH, GARS1, GART, GCN1, GCSAM, GDI2, GEMIN4, GET3, GET4, GLO1, GLRX3, GLUD1, GMPS, GNAI2, GNAI3, GNAS, GNB1, GNB2, GPI, GPN1, GPS1, GRB2, GRHPR, GRPEL1, GSN, GSTO1, GSTP1, GTF2I, GTSF1, H1-10, H1-2, H1-5, H2AC1, H2AC12, H2AC20, H2AC21, H2AZ1, H2BC11, H2BC12, H3-5, HADH, HADHA, HADHB, HAGH, HAT1, HAUS6, HAUS7, HAUS8, HAX1, HBA1, HCLS1, HDAC1, HEATR1, HECTD1, HGH1, HIGD1A, HINT1, HK2, HLA-B, HLA-E, HLCS, HMGB1, HMGB2, HNRNPA1, HNRNPA2B1, HNRNPA3, HNRNPAB, HNRNPC, HNRNPCL2, HNRNPD, HNRNPDL, HNRNPF, HNRNPH1, HNRNPH3, HNRNPK, HNRNPL, HNRNPM, HNRNPR, HNRNPU, HP1BP3, HPRT1, HPS6, HRNR, HSD17B10, HSD17B12, HSP90AA1, HSP90AB1, HSP90B1, HSPA1A, HSPA1L, HSPA2, HSPA4, HSPA5, HSPA6, HSPA8, HSPA9, HSPBP1, HSPD1, HSPE1, HSPH1, HUWE1, IARS1, IDI1, IFI16, IGL, IKZF1, IKZF3, ILF2, ILF3, ILK, IMMT, IMPDH2, INPP5D, IPO4, IPO5, IPO7, IQGAP1, IRAG2, ITGB2, JPT1, KARS1, KCMF1, KHDRBS1, KHSRP, KIF11, KLHL26, KLHL7, KPNA2, KPNB1, KRT1, KRT10, KRT14, KRT16, KRT2, KRT5, KRT6B, KRT6C, KRT8, KRT9, LANCL1, LAP3, LARP1, LARP4, LARP4B, LARS1, LAS1L, LCP1, LDHA, LDHB, LETM1, LIMS1, LMAN2, LONP1, LPXN, LRPPRC, LRRC4C, LRRC59, LSM12, LSS, LUC7L2, LUZP1, LYAR, LYSMD4, MAGED2, MAIP1, MAP4, MAP4K4, MAPRE1, MARCKSL1, MARS1, MAT2A, MATR3, MCCC1, MCCC2, MCM2, MCM3, MCM4, MCM5, MCM6, MCM7, MCRIP1, MCRIP2, MDH1, MDH2, METAP2, MID1IP1, MRPL12, MRPL4, MRPL50, MRTO4, MS4A1, MSH2, MSH3, MSH6, MSN, MTAP, MTDH, MTHFD1, MTHFD2, MTPN, MTR, MVP, MYBBP1A, MYCBP, MYH9, MYL12A, MYL6, N4BP2, NAA15, NACA, NANS, NAP1L1, NAP1L4, NAPA, NARS1, NASP, NAT10, NCAPD2, NCOR1, NDUFA9, NEDD8, NFKB2, NLRP2, NME1, NME2, NONO, NOP2, NPM1, NSF, NSFL1C, NSUN2, NUCLEOLIN, NUDC, NUDCD3, NUDT12, NUDT21, NUFIP2, NUP153, NUP160, NUP188, NUP210, NUP88, NUP93, OAT, OCIAD1, OGDHL, OGFR, OLA1, OTUB1, OXA1L, OXCT1, P2RY8, P4HB, PA2G4, PABPC1, PABPC4, PAFAH1B2, PAICS, PANK4, PARK7, PARN, PARP1, PCBP1, PCBP2, PCNA, PCNP, PDAP1, PDCD6, PDCD6IP, PDIA3, PDIA4, PDIA6, PDS5A, PEA15, PEAK1, PEBP1, PEX19, PEX5, PFAS, PFDN2, PFDN5, PFDN6, PFKM, PFKP, PFN1, PGAM1, PGAM5, PGD, PGK1, PGM1, PGRMC1, PGRMC2, PHB1, PHB2, PHF5A, PHGDH, PIK3AP1, PKM, PLAA, PLCG2, PLEK, PNP, POLD1, POLR1A, POLR1B, POLR1C, POLR2B, POLR2C, POLR2E, POLR2H, POTEE, POTEJ, PPA1, PPIA, PPIB, PPIH, PPM1G, PPP1CA, PPP1CC, PPP2CB, PPP2R1A, PPP6C, PPP6R1, PPP6R3, PRAG1, PRDX1, PRDX2, PRDX3, PRDX5, PRDX6, PRKAR1A, PRKCSH, PRKDC, PRMT1, PRPF19, PRPF40A, PRPS1, PRRC2C, PRSS3, PSAT1, PSMA1, PSMA2, PSMA3, PSMA4, PSMA5, PSMA6, PSMA7, PSMB1, PSMB10, PSMB2, PSMB3, PSMB4, PSMB5, PSMB6, PSMB7, PSMB8, PSMC1, PSMC2, PSMC3, PSMC4, PSMC5, PSMC6, PSMD1, PSMD11, PSMD12, PSMD13, PSMD14, PSMD2, PSMD3, PSMD4, PSMD6, PSMD7, PSMD8, PSME1, PSME2, PSME3, PSPC1, PTBP1, PTGES2, PTGES3, PTMA, PTPN6, PTPRC, PTPRCAP, PTRH2, PUF60, QARS1, RAB10, RAB11A, RAB14, RAB1B, RAB2A, RAB35, RAB5C, RAB6A, RAB7A, RAB8A, RAB8B, RAC2, RACK1, RAD23B, RAN, RANBP1, RAP1B, RARS1, RBBP4, RBBP7, RBM14, RBM25, RBM33, RBM8A, RBMX, RC3H2, RCC2, RCN2, RECQL, RFC2, RFC3, RFC4, RHOA, RHOC, RHOG, RHOT2, RIF1, RNF126, RNH1, RPA1, RPA2, RPA3, RPAP1, RPL10, RPL10A, RPL11, RPL12, RPL13, RPL13A, RPL14, RPL15, RPL17, RPL18, RPL18A, RPL19, RPL21, RPL22, RPL22L1, RPL23, RPL23A, RPL24, RPL26, RPL27, RPL27A, RPL28, RPL29, RPL3, RPL30, RPL31, RPL32, RPL34, RPL35, RPL35A, RPL36, RPL36A, RPL37A, RPL38, RPL39, RPL4, RPL5, RPL6, RPL7, RPL7A, RPL8, RPL9, RPLP0, RPLP1, RPLP2, RPN1, RPN2, RPS10, RPS11, RPS12, RPS13, RPS14, RPS15, RPS15A, RPS16, RPS17, RPS18, RPS19, RPS2, RPS20, RPS21, RPS23, RPS24, RPS25, RPS26, RPS27, RPS27A, RPS27L, RPS28, RPS3, RPS3A, RPS4X, RPS5, RPS6, RPS7, RPS8, RPS9, RPSA, RRM2, RRM2B, RSL1D1, RSU1, RUVBL1, RUVBL2, SARS1, SBSN, SCAMP3, SCFD1, SCP2, SDHA, SDHB, SEC13, SEC16A, SEC22B, SEC61A1, SEL1L, SEL1L2, SEPTIN2, SEPTIN6, SEPTIN7, SEPTIN9, SERBP1, SERPINB9, SET, SF1, SF3A1, SF3B1, SF3B2, SF3B3, SFPQ, SFXN1, SFXN4, SGPP1, SGTA, SH2B2, SHMT2, SKP1, SLC16A1, SLC1A5, SLC25A1, SLC25A22, SLC25A3, SLC25A4, SLC25A5, SLC25A6, SLC3A2, SLC7A5, SLIRP, SMC1A, SMC2, SMC4, SNAP23, SND1, SNRNP200, SNRPD1, SNRPD2, SPTBN1, SQSTM1, SRP14, SRP9, SRPRA, SRPRB, SRRM2, SRSF1, SRSF3, SSB, SSR1, SSR4, ST13, STAT3, STIP1, STMN1, STOML2, STRAP, SUDS3, SUGT1, SUMO2, SWAP70, SYAP1, SYNCRIP, SYNE1, SYNGR2, TAGLN2, TALDO1, TANGO6, TAP2, TARDBP, TARS1, TBC1D5, TBCA, TBL1XR1, TBL2, TBR1, TCEA1, TCOF1, TCP1, TECR, TENM4, TEX15, TFRC, THRAP3, TIMM44, TIMM50, TKT, TLN1, TMED10, TMED9, TMEM131L, TMEM165, TMEM33, TMPO, TMSB4X, TMT1A, TMX1, TNPO1, TNPO3, TNS2, TOP1, TOR1AIP1, TPD52, TPD52L2, TPI1, TPM3, TPM4, TPP1, TPT1, TRAM1, TRAP1, TRIM28, TRIM8, TRPC5, TSKS, TTC1, TTC27, TUBA1A, TUBA1B, TUBA1C, TUBA4A, TUBAL3, TUBB, TUBB1, TUBB2B, TUBB3, TUBB4B, TUBG1, TUFM, TXN, U2SURP, UBA1, UBA2, UBAP2L, UBE2I, UBE2L3, UBE2M, UBE2N, UBL4A, UBR4, UBR5, UGP2, UPF1, UQCRC1, UQCRC2, USP11, USP5, VAMP8, VAPA, VARS1, VCP, VDAC1, VPS28, WARS1, WAS, WDR1, WDR19, WDR62, XPNPEP1, XPO1, XRCC5, XRCC6, YAF2, YARS1, YBX1, YBX3, YTHDF2, YTHDF3, YWHAB, YWHAE, YWHAG, YWHAH, YWHAQ, YWHAZ, ZNF146, ZNF281

Column: bcd-23-0182_table_s4_suppst4.xlsx-Table_S4C-Unnamed_3
Genes (2137): AAR2, AARS1, AARSD1, AASDHPPT, ABCA13, ABCD3, ABCE1, ABCF1, ABCF2, ABHD14B, ABI1, ABI3, ABLIM1, ABRAXAS2, ABTB2, ACACA, ACACB, ACADM, ACLY, ACOT8, ACSL3, ACSL4, ACSS3, ACTA1, ACTB, ACTBL2, ACTC1, ACTL6A, ACTL6B, ACTN1, ACTN2, ACTN4, ACTR1A, ACTR1B, ACTR2, ACTR3, ADAR, ADD1, ADD3, ADGRB3, ADISSP, ADNP, ADRM1, AFF3, AFG2A, AFG2B, AFG3L2, AFTPH, AGL, AGO2, AGO3, AGTPBP1, AHCTF1, AHCY, AHNAK, AHSA1, AICDA, AIFM1, AIMP1, AIMP2, AIP, AK2, AKAP11, AKAP8, AKAP8L, AKAP9, AKT2, AKT3, ALB, ALDH18A1, ALDH1L2, ALDOA, ALDOC, ALG5, ALKBH8, ALMS1, ALYREF, AMPD2, ANAPC1, ANK2, ANKHD1, ANKRD26, ANKRD28, ANKRD35, ANKRD44, ANKZF1, ANP32A, AP1M1, AP2A1, AP2B1, AP2M1, AP2S1, AP3B1, AP3D1, AP3M1, AP3S1, AP4S1, AP5S1, API5, APOBEC3C, ARAF, ARAP1, ARCN1, ARF3, ARF4, ARF5, ARF6, ARFGAP1, ARFGAP2, ARFGAP3, ARFIP2, ARHGAP1, ARHGAP30, ARHGDIA, ARHGDIB, ARHGEF1, ARHGEF18, ARHGEF2, ARHGEF6, ARHGEF7, ARID2, ARL1, ARL8A, ARMH1, ARPC1B, ARPC2, ARPC3, ARPC4, ARPC5, ARPC5L, ASDURF, ASF1B, ASH2L, ASIC5, ASMTL, ASNS, ASPM, ASPSCR1, ASXL1, ATAD3A, ATAD3B, ATAD3C, ATAD5, ATE1, ATG2B, ATG3, ATG4C, ATIC, ATP13A4, ATP1A1, ATP1A3, ATP1B3, ATP2A1, ATP2A2, ATP2A3, ATP5F1A, ATP5F1B, ATP5F1C, ATP5F1D, ATP5ME, ATP5MF, ATP5MG, ATP5MK, ATP5PB, ATP5PD, ATP5PO, ATP6V1A, ATP6V1B2, ATP6V1G1, ATP6V1H, ATXN10, ATXN2, ATXN2L, ATXN3, ATXN7L3B, AUP1, AURKAIP1, AURKB, AXL, B2M, BABAM1, BAG1, BAG2, BAG5, BANK1, BASP1, BAX, BAZ1A, BAZ1B, BBS7, BBX, BCAR1, BCAR3, BCAS2, BCCIP, BCKDHA, BCKDHB, BCL6, BCLAF1, BICD2, BIN3, BIRC6, BLM, BLNK, BMS1, BNIP2, BOP1, BORA, BRCA1, BRCA2, BRD7, BRI3BP, BRIX1, BRK1, BSG, BST2, BTAF1, BTBD2, BTF3, BTF3L4, BTK, BUB1, BUB3, BYSL, BZW1, BZW2, C11orf98, C1QBP, C1orf35, C1orf87, C5orf52, C9orf40, CAB39, CAB39L, CACYBP, CAD, CALM1, CALML5, CALR, CAMK2D, CAMKMT, CAMSAP1, CAND1, CANX, CAP1, CAPRIN1, CAPZA1, CAPZA2, CAPZB, CARD11, CARD8, CARMIL2, CARS1, CASD1, CASKIN2, CASP14, CASP3, CASQ2, CAST, CBX3, CBX8, CC2D1A, CCAR1, CCAR2, CCDC124, CCDC137, CCDC138, CCDC186, CCDC43, CCDC59, CCDC60, CCDC86, CCNT1, CCP110, CCT2, CCT3, CCT4, CCT5, CCT6A, CCT7, CCT8, CCZ1B, CD22, CD2AP, CD74, CD79A, CD79B, CDC123, CDC16, CDC37, CDC42, CDC45, CDC5L, CDCA2, CDCA7, CDCA8, CDH4, CDIPT, CDK1, CDK16, CDK4, CDK9, CDKN2AIP, CDV3, CEBPZ, CENPC, CENPM, CEP131, CEP152, CEP170, CEP192, CEP350, CEP43, CEP55, CEP85, CEP97, CEPT1, CETN3, CFL1, CGN, CHAMP1, CHCHD3, CHD3, CHD4, CHD5, CHEK1, CHERP, CHLSN, CHMP4A, CHMP4B, CHMP5, CHORDC1, CHTF18, CHTOP, CIAPIN1, CIP2A, CKAP2, CKAP5, CKB, CLEC16A, CLIC1, CLINT1, CLN6, CLPX, CLTA, CLTC, CLUH, CLYBL, CMAS, CNBP, CNN2, CNOT1, CNOT10, CNOT11, CNOT2, CNOT3, CNOT6, CNOT6L, CNOT7, CNOT8, CNOT9, CNP, CNTNAP1, CNTRL, COA6, COBLL1, COL4A3, COL9A1, COPA, COPB1, COPB2, COPE, COPG1, COPG2, COPS2, COPS3, COPS4, COPS5, COPS6, COPS7A, COPS7B, COPS8, COPS9, COPZ1, CORO1A, CORO1B, COTL1, COX4I1, COX5A, COX5B, COXFA4, CPSF3, CRYBG1, CS, CSDE1, CSE1L, CSK, CSNK1A1, CSNK2A1, CSNK2B, CTCF, CTPS1, CTR9, CTTN, CUL1, CUL2, CUL3, CUL4A, CUL4B, CUX1, CXCR4, CYB5R3, CYBA, CYC1, CYFIP2, CYLD, CYRIB, DAG1, DAP3, DAPK3, DARS1, DBNL, DBT, DCAF7, DCAF8L2, DCD, DCP1A, DCP1B, DCTN1, DCTN2, DDB1, DDB2, DDOST, DDX1, DDX17, DDX18, DDX19A, DDX19B, DDX20, DDX21, DDX23, DDX24, DDX27, DDX31, DDX39A, DDX39B, DDX3X, DDX41, DDX42, DDX47, DDX5, DDX50, DDX51, DDX52, DDX54, DDX55, DDX56, DDX6, DDX60, DECR1, DEK, DELE1, DENND4C, DEPDC5, DERA, DERL1, DHCR7, DHPS, DHX15, DHX29, DHX30, DHX33, DHX36, DHX37, DHX9, DIAPH1, DIDO1, DIMT1, DIP2C, DIS3, DIS3L, DKC1, DLAT, DLD, DLST, DMD, DNAAF10, DNAH12, DNAH2, DNAH3, DNAJA1, DNAJA2, DNAJA3, DNAJB1, DNAJB11, DNAJB2, DNAJB4, DNAJB6, DNAJC13, DNAJC7, DNAJC9, DNM1, DNM1L, DNMBP, DNMT1, DNTTIP1, DOCK2, DOCK5, DOCK8, DOK1, DOK3, DPM1, DPM3, DPPA5, DPY19L1, DPY30, DPYSL2, DRG1, DSN1, DSP, DTX3L, DUT, DVL2, DVL3, DYNC1H1, DYNC1I2, DYNC1LI1, DYNC2H1, DYNLL1, DYNLL2, DZIP1, DZIP3, EBNA1BP2, EBP, ECH1, ECPAS, EDC3, EDC4, EDF1, EDRF1, EEA1, EED, EEF1A1, EEF1A2, EEF1B2, EEF1D, EEF1E1, EEF1G, EEF2, EFHD2, EFL1, EFTUD2, EGF, EGLN1, EHD1, EHHADH, EIF2AK2, EIF2B1, EIF2B2, EIF2B3, EIF2B4, EIF2B5, EIF2D, EIF2S1, EIF2S2, EIF2S3, EIF3A, EIF3B, EIF3C, EIF3D, EIF3E, EIF3F, EIF3G, EIF3H, EIF3I, EIF3J, EIF3K, EIF3L, EIF3M, EIF4A1, EIF4A3, EIF4B, EIF4E, EIF4E2, EIF4G1, EIF4G2, EIF4G3, EIF4H, EIF5, EIF5A, EIF5B, ELAVL1, ELOB, ELOC, ELOVL1, ELP3, ELP5, EMD, ENO1, ENO3, ENSA, EPRS1, EPS15, EPS15L1, ERAL1, ERBIN, ERCC6L, ERH, ERI1, ESCO2, ESF1, ESYT1, ESYT2, ETF1, EXOC3L4, EXOC4, EXOSC1, EXOSC10, EXOSC2, EXOSC3, EXOSC4, EXOSC5, EXOSC6, EXOSC7, EXOSC8, EXOSC9, EYA3, EZH2, EZR, FABP5, FAM107B, FAM114A2, FAM120A, FAM135A, FAM186A, FAM91A1, FANCD2, FANCI, FAR1, FARSA, FARSB, FASN, FASTKD5, FAU, FBL, FBXO7, FCF1, FCRLA, FERMT3, FGD6, FIP1L1, FKBP15, FKBP4, FKBP5, FKBP8, FLG2, FLII, FLNA, FNBP1, FOXD4L5, FRG1, FSIP2, FTSJ3, FYTTD1, G3BP1, G3BP2, GAB2, GABARAPL2, GAK, GANAB, GAPDH, GAPDHS, GAPVD1, GAR1, GARS1, GART, GATAD2A, GATAD2B, GBF1, GCN1, GDI2, GEMIN2, GEMIN4, GEMIN5, GIGYF2, GIT1, GIT2, GLI2, GLO1, GLS, GLUD1, GLYR1, GNAI2, GNAI3, GNAS, GNAT1, GNB1, GNB2, GNB3, GNE, GNG5, GNL2, GNL3, GOLGA3, GPATCH4, GPN1, GPRASP2, GPS1, GPS2, GRIA2, GRID2IP, GRIN3A, GRK2, GRK3, GRPEL1, GRSF1, GRWD1, GSN, GSPT1, GSTP1, GTF2I, GTF3C1, GTF3C3, GTPBP4, GTSF1, H1-10, H1-2, H1-5, H2AC1, H2AC12, H2AC20, H2AC21, H2AZ1, H2BC1, H2BC11, H2BC12, H3-5, HACD3, HADH, HADHA, HADHB, HAGH, HAL, HAT1, HAUS1, HAUS3, HAUS4, HAUS5, HAUS6, HAUS7, HAUS8, HAX1, HCFC1, HCLS1, HDAC1, HDAC3, HDAC7, HDLBP, HEATR1, HEATR3, HEATR5B, HECTD1, HELLS, HELZ, HGS, HGSNAT, HIGD1A, HINT1, HIVEP2, HK2, HLCS, HLTF, HMGB1, HMGCR, HNRNPA0, HNRNPA1, HNRNPA1L2, HNRNPA2B1, HNRNPA3, HNRNPAB, HNRNPC, HNRNPCL2, HNRNPD, HNRNPDL, HNRNPF, HNRNPH1, HNRNPH3, HNRNPK, HNRNPL, HNRNPM, HNRNPR, HNRNPU, HNRNPUL1, HNRNPUL2, HP1BP3, HPCAL1, HRNR, HSD17B10, HSD17B12, HSP90AA1, HSP90AB1, HSP90B1, HSPA1A, HSPA4, HSPA5, HSPA6, HSPA8, HSPA9, HSPD1, HSPE1, HSPH1, HUWE1, HVCN1, IARS1, IDH3B, IDI1, IFT74, IFT81, IGF2BP3, IKZF1, IKZF3, IL1RAP, IL1RAPL1, ILF2, ILF3, IMMT, IMP4, IMPDH2, IMPG2, INCENP, INPP5D, INPPL1, INTS11, INTS12, INVS, IPO11, IPO4, IPO5, IPO7, IPO9, IQGAP1, IQGAP2, IRAG2, IRF3, IRS1, IST1, ITPR2, ITSN2, JCHAIN, JPT1, JPT2, JUP, KANK1, KARS1, KAT6B, KATNAL2, KDM1A, KGD4, KHDRBS1, KHSRP, KIF11, KIF15, KIF18A, KIF18B, KIF20B, KIF22, KIF2A, KIF2C, KIF5B, KIT, KLC1, KLHL24, KLHL26, KLHL41, KLHL42, KLHL6, KLHL9, KMT2A, KNL1, KNOP1, KNTC1, KPLCE, KPNA1, KPNA2, KPNA3, KPNA6, KPNB1, KPRP, KRI1, KRR1, KRT1, KRT10, KRT14, KRT16, KRT17, KRT2, KRT5, KRT6A, KRT75, KRT9, KTN1, LAMTOR5, LANCL1, LARP1, LARP4, LARP4B, LARP7, LARS1, LAS1L, LASP1, LBR, LCP1, LCT, LDHA, LDHB, LETM1, LIG1, LIMA1, LIMD2, LIN54, LINGO3, LLPH, LMNB1, LMNB2, LMOD1, LNPEP, LOC102724594, LONP1, LONP2, LPP, LPXN, LRBA, LRPPRC, LRRC40, LRRC47, LRRC59, LRRCC1, LRRFIP1, LRRFIP2, LRTM3, LSM12, LSM14A, LSM2, LSM3, LSP1, LTV1, LUZP1, LYAR, LYN, LZTS1, MACROH2A1, MACROH2A2, MAD2L1, MAFG, MAGI1, MAGOH, MAGT1, MALT1, MAP1B, MAP2K2, MAP3K7, MAP4, MAP4K1, MAP4K2, MAP4K4, MAP7D1, MAP7D3, MAPKAPK2, MAPRE1, MAPRE2, MARCKSL1, MARF1, MARK3, MARS1, MAT2A, MAT2B, MATR3, MBD2, MBD3, MCCC1, MCCC2, MCL1, MCM2, MCM3, MCM4, MCM5, MCM6, MCM7, MCRIP1, MCRIP2, MDH2, MDN1, MED1, MED12, MEF2B, MEN1, MEPCE, METAP2, MGA, MIF, MIS12, MKI67, MLC1, MLF2, MLH1, MLYCD, MMS19, MOB1B, MOGS, MPDU1, MPZL2, MRE11, MRPL11, MRPL12, MRPL21, MRPL22, MRPL23, MRPL27, MRPL28, MRPL4, MRPL41, MRPL47, MRPL49, MRPS10, MRPS11, MRPS14, MRPS15, MRPS16, MRPS17, MRPS18B, MRPS2, MRPS21, MRPS22, MRPS23, MRPS24, MRPS25, MRPS26, MRPS27, MRPS30, MRPS31, MRPS34, MRPS35, MRPS5, MRPS6, MRPS7, MRPS9, MRTFB, MRTO4, MS4A1, MSH2, MSH3, MSH6, MSI2, MSN, MT-ATP6, MT-CO2, MT2A, MTA1, MTA2, MTA3, MTAP, MTDH, MTERF3, MTHFD1, MTHFD2, MTR, MTREX, MVP, MXRA5, MYBBP1A, MYBPC2, MYBPC3, MYCBP, MYCBP2, MYH1, MYH11, MYH13, MYH14, MYH2, MYH3, MYH4, MYH6, MYH8, MYH9, MYL1, MYL11, MYL12A, MYL6, MYLK, MYO1C, MYO1E, MYO1G, MYOM1, MYOM2, N4BP1, N4BP2, NAA10, NACA, NAE1, NAMPT, NANS, NAP1L1, NAP1L4, NAPA, NAPG, NASP, NAT10, NBN, NCAPD2, NCAPG, NCAPH, NCBP1, NCCRP1, NCKAP1L, NCKAP5, NCOR1, NDC80, NDUFA13, NDUFA5, NDUFA9, NDUFS1, NDUFS3, NDUFS5, NDUFV2, NEB, NECAP2, NEDD1, NEDD8, NEDD9, NEK9, NFATC1, NFATC2, NFKB1, NFKB2, NFKBIE, NFRKB, NGLY1, NIFK, NIP7, NKRF, NLRP2, NMD3, NME1, NME2, NNT, NOB1, NOC2L, NOC3L, NOL4L, NOL6, NOL9, NOLC1, NOM1, NONO, NOP16, NOP2, NOP53, NOP56, NOP58, NOS2, NPEPPS, NPM1, NPM3, NR1D2, NR3C1, NSA2, NSF, NSFL1C, NSL1, NSMCE2, NSUN2, NUBP2, NUCLEOLIN, NUDC, NUDCD2, NUDCD3, NUDT1, NUDT21, NUDT5, NUF2, NUFIP2, NUGGC, NUMA1, NUP107, NUP133, NUP153, NUP155, NUP160, NUP188, NUP205, NUP210, NUP214, NUP35, NUP50, NUP54, NUP58, NUP62, NUP88, NUP93, NUP98, NUSAP1, NVL, NXF1, NXT1, NXT2, NYNRIN, OAT, OBI1, OFD1, OGDH, OGDHL, OGFR, OGT, OLA1, OR1B1, OSBPL3, OSTC, OTULINL, OVCH1, P2RX5, P2RY8, P4HB, PA2G4, PABPC1, PABPC4, PABPN1, PABPN1L, PADI3, PAFAH1B1, PAFAH1B2, PAG1, PAICS, PAK2, PAN2, PAN3, PANK4, PARK7, PARN, PARP1, PARP10, PARP14, PARP9, PBK, PBRM1, PCBP1, PCBP2, PCDH15, PCID2, PCM1, PCNA, PCNP, PDAP1, PDCD11, PDCD6, PDCD6IP, PDCL, PDCL2, PDCL3, PDHB, PDIA3, PDIA4, PDK1, PDLIM1, PDLIM5, PDRG1, PDS5A, PDXDC1, PDXP, PDZD2, PEA15, PEAK1, PER1, PES1, PEX14, PEX5, PFAS, PFDN1, PFDN2, PFDN4, PFDN5, PFDN6, PFKM, PFN1, PGAM1, PGAM2, PGAM5, PGD, PGK1, PHB1, PHB2, PHF20L1, PHF5A, PHF6, PHGDH, PI4KA, PICALM, PIH1D1, PIK3AP1, PIK3C3, PIK3R4, PINX1, PKD1, PKD1L1, PKM, PKN3, PLAA, PLCG2, PLEKHA6, PLEKHH3, PLIN2, PLK1, PLRG1, PLXNA4, PMF1, PMS2, PNKD, PNN, PNO1, PNP, POGZ, POLD1, POLD2, POLDIP2, POLDIP3, POLE, POLR1C, POLR2A, POLR2B, POLR2C, POLR2E, POLR2H, POLR2I, POLR2K, POLR2L, POLR3E, POLRMT, POMK, POP1, POTEJ, PPA1, PPAN, PPAT, PPFIA1, PPFIBP2, PPIA, PPID, PPIH, PPM1A, PPP1CA, PPP1CC, PPP1R12A, PPP1R12C, PPP1R18, PPP1R7, PPP2CB, PPP2R1A, PPP2R3A, PPP5C, PPP6C, PPP6R1, PPP6R2, PPP6R3, PRAG1, PRDX1, PRDX2, PRDX3, PRDX6, PRKACA, PRKACB, PRKAR1A, PRKAR2A, PRKCSH, PRKDC, PRKRA, PRMT1, PRMT5, PRMT7, PRPF19, PRPF31, PRPF40A, PRPF6, PRPF8, PRR14L, PRRC2C, PRSS1, PRSS33, PSD4, PSMA1, PSMA2, PSMA3, PSMA4, PSMA5, PSMA6, PSMA7, PSMB1, PSMB10, PSMB2, PSMB3, PSMB4, PSMB5, PSMB6, PSMB7, PSMB8, PSMB9, PSMC1, PSMC2, PSMC3, PSMC4, PSMC5, PSMC6, PSMD1, PSMD10, PSMD11, PSMD12, PSMD13, PSMD14, PSMD2, PSMD3, PSMD4, PSMD5, PSMD6, PSMD7, PSMD8, PSMD9, PSME1, PSME2, PSME3, PSME4, PSMG1, PSPC1, PTBP1, PTCD3, PTGES3, PTK2B, PTMA, PTPN23, PTPN6, PTPRC, PTPRCAP, PTPRU, PUM3, PURB, PWP1, PYCR3, PYGM, PZP, QARS1, RAB10, RAB11A, RAB11B, RAB13, RAB14, RAB18, RAB1B, RAB21, RAB2A, RAB30, RAB35, RAB3GAP1, RAB3GAP2, RAB5A, RAB5B, RAB5C, RAB7A, RAB8A, RABGAP1, RABGAP1L, RAC1, RAC2, RACGAP1, RACK1, RAD21, RAD50, RAD51, RAD54B, RAE1, RAN, RANBP1, RANBP2, RANGAP1, RAP2C, RAPGEF6, RARS1, RASSF6, RAVER1, RB1, RBBP4, RBBP7, RBM14, RBM15, RBM17, RBM22, RBM25, RBM27, RBM28, RBM33, RBM34, RBM39, RBM4, RBM4B, RBM8A, RBMX, RBMXL1, RBSN, RBX1, RCN2, RCOR1, RCSD1, RCVRN, REEP3, REL, RELA, REPIN1, REXO4, RFC1, RFC2, RFC3, RFC4, RFTN1, RGPD1, RGPD8, RHOA, RHOC, RHOT2, RIC8A, RIC8B, RIF1, RIOK1, RIOK2, RIOX1, RMP64, RNF185, RNF213, RNF5, RO60, RPA1, RPA2, RPA3, RPAP1, RPAP3, RPL10, RPL10A, RPL11, RPL12, RPL13, RPL13A, RPL14, RPL15, RPL17, RPL18, RPL18A, RPL19, RPL21, RPL22, RPL22L1, RPL23, RPL23A, RPL24, RPL26, RPL26L1, RPL27, RPL27A, RPL28, RPL29, RPL3, RPL30, RPL31, RPL32, RPL34, RPL35, RPL35A, RPL36, RPL36A, RPL36AL, RPL37, RPL37A, RPL38, RPL39, RPL4, RPL5, RPL6, RPL7, RPL7A, RPL7L1, RPL8, RPLP0, RPLP1, RPLP2, RPN1, RPN2, RPRD1B, RPS10, RPS11, RPS12, RPS13, RPS14, RPS15, RPS15A, RPS16, RPS17, RPS18, RPS19, RPS19BP1, RPS2, RPS20, RPS21, RPS23, RPS24, RPS25, RPS26, RPS27, RPS27A, RPS27L, RPS28, RPS3, RPS3A, RPS4X, RPS5, RPS6, RPS7, RPS8, RPS9, RPSA, RRBP1, RRM2, RRM2B, RRP1, RRP12, RRP1B, RRP7A, RRP8, RRS1, RSBN1, RSKR, RSL1D1, RTCB, RTRAF, RUFY1, RUFY3, RUNX1, RUVBL1, RUVBL2, S100A7, S100A8, S100A9, SACK1D, SAMD13, SAMM50, SAP18, SAR1A, SARNP, SARS1, SART1, SART3, SBNO1, SBSN, SCAF11, SCAMP1, SCFD1, SCOC, SDHA, SDHB, SEC13, SEC16A, SEC22B, SEC23B, SEC23IP, SEC24A, SEC24B, SEC31A, SEC61A1, SECISBP2, SEH1L, SENP1, SENP3, SEPTIN1, SEPTIN2, SEPTIN6, SEPTIN7, SEPTIN9, SERBP1, SERPINB9, SET, SF1, SF3A1, SF3A3, SF3B1, SF3B2, SF3B3, SF3B4, SF3B5, SF3B6, SFN, SFPQ, SFSWAP, SFXN1, SFXN3, SFXN4, SGPP1, SGTA, SH2B2, SH3GL2, SH3KBP1, SHMT2, SIK2, SKA1, SKA2, SKA3, SKP1, SLC16A1, SLC16A7, SLC1A4, SLC1A5, SLC25A1, SLC25A10, SLC25A11, SLC25A18, SLC25A19, SLC25A22, SLC25A3, SLC25A4, SLC25A42, SLC25A5, SLC25A6, SLC2A1, SLC2A5, SLC38A1, SLC39A7, SLC3A2, SLC4A1AP, SLC7A1, SLC7A5, SLFN11, SLIRP, SLK, SLMAP, SLX9, SMAD3, SMAP2, SMARCA2, SMARCA4, SMARCA5, SMARCAD1, SMARCB1, SMARCC1, SMARCC2, SMARCD2, SMARCE1, SMC1A, SMC2, SMC3, SMC4, SMC6, SMG7, SMG9, SMPD4, SMYD4, SNAP23, SNAP29, SNAPIN, SNRNP200, SNRNP70, SNRPA, SNRPA1, SNRPB, SNRPB2, SNRPD1, SNRPD2, SNRPD3, SNRPE, SNRPF, SNU13, SNX1, SNX2, SNX5, SON, SP1, SP140L, SPAG1, SPC24, SPC25, SPCS3, SPDL1, SPEM1, SPICE1, SPMIP9, SPN, SPOUT1, SPRR2B, SPTY2D1, SQSTM1, SRCAP, SRP14, SRP68, SRP72, SRP9, SRPK1, SRPK3, SRPRA, SRPRB, SRRM1, SRRM2, SRRT, SRSF1, SRSF2, SRSF3, SRSF5, SRSF6, SRSF7, SS18, SSB, SSR1, SSR3, SSR4, SSRP1, ST13, ST6GAL1, STAM2, STARD9, STAT1, STAT2, STAT3, STAU1, STEAP1B, STIM1, STIM2, STIP1, STK17B, STK3, STK4, STMN1, STOML2, STRAP, STRBP, STT3A, STT3B, STX18, STX6, SUGP2, SUGT1, SUMO1, SUMO2, SUPT6H, SURF4, SURF6, SUZ12, SVIL, SWAP70, SYK, SYNCRIP, SYNE1, SYNGR2, SYNJ2, SYNPO2, SYNRG, TAB1, TAB2, TAB3, TAF1L, TAGLN2, TALDO1, TANK, TAP2, TARDBP, TBC1D1, TBC1D15, TBC1D2B, TBC1D32, TBC1D5, TBC1D8B, TBCA, TBCB, TBL1X, TBL1XR1, TBL1Y, TBL2, TBL3, TBR1, TCERG1, TCL1A, TCOF1, TCP1, TDRD6, TECR, TEP1, TES, TET1, TEX10, TFAM, TFRC, TGM6, THOC6, THRAP3, TIAM1, TIMM21, TIMM44, TIMM50, TIPIN, TIPRL, TJP2, TKT, TLN1, TMED10, TMED9, TMEM151A, TMEM160, TMEM165, TMEM209, TMEM240, TMEM33, TMEM38B, TMEM41B, TMEM63B, TMF1, TMOD3, TMPO, TMSB4X, TMT1A, TMX1, TNNC1, TNNC2, TNNI2, TNNT3, TNPO1, TNPO3, TNRC6B, TNRC6C, TNS3, TOMM22, TOP1, TOP2A, TOR1AIP1, TPD52, TPD52L2, TPI1, TPM1, TPM3, TPM4, TPP1, TPP2, TPR, TRA2B, TRABD, TRAFD1, TRAM1, TRAP1, TRAPPC3, TRAPPC5, TRHDE, TRIM25, TRIM28, TRIM4, TRIOBP, TRIP12, TRMT10C, TRMT1L, TRPM5, TSLIG3B, TSPAN10, TTC1, TTC13, TTC27, TTC4, TTC6, TTF2, TTN, TUBA1A, TUBA1B, TUBA1C, TUBA4A, TUBAL3, TUBB, TUBB4A, TUBB4B, TUBB8, TUBG1, TUFM, TUT7, TWF2, TXN, TXNDC9, TXNL1, TYMS, U2SURP, UBA1, UBA6, UBAP2, UBAP2L, UBE2D3, UBE2I, UBE2M, UBE2N, UBE2O, UBE3A, UBLCP1, UBN1, UBR4, UBR5, UBXN1, UBXN2B, UCHL5, UGGT1, UHRF1, UNC45A, UPF1, UPF3B, UQCRC1, UQCRC2, UQCRH, URB2, URI1, USH2A, USO1, USP11, USP19, USP25, USP36, USP39, USP47, USP5, USP53, USP7, USP9X, USP9Y, UTP14A, UTP18, UTP23, UTP3, UXT, VAMP8, VAPA, VAPB, VARS1, VASP, VAV1, VBP1, VCP, VCPIP1, VDAC1, VDAC2, VIM, VKORC1, VPS13C, VPS33B, VPS45, VPS4A, VPS4B, VPS51, VPS52, VRK2, VTN, WAPL, WARS1, WAS, WASF2, WASHC2A, WASHC2C, WASHC3, WASHC4, WASHC5, WBP4, WDCP, WDFY4, WDHD1, WDR11, WDR18, WDR33, WDR5, WDR6, WDR76, WDR82, WDR87, WIPF1, WNK1, XIRP1, XPO1, XPOT, XRCC5, XRCC6, XRN1, XRN2, YARS1, YBX1, YBX3, YJU2, YME1L1, YTHDC2, YTHDF1, YTHDF2, YTHDF3, YWHAB, YWHAE, YWHAG, YWHAH, YWHAQ, YWHAZ, ZBED1, ZBTB10, ZBTB11, ZC3H11A, ZC3H12B, ZC3H18, ZC3H7B, ZC3HAV1, ZDBF2, ZFP2, ZFP62, ZFP91, ZFYVE26, ZGRF1, ZMYM3, ZNF121, ZNF146, ZNF22, ZNF24, ZNF281, ZNF283, ZNF292, ZNF3, ZNF430, ZNF431, ZNF506, ZNF512, ZNF573, ZNF607, ZNF622, ZNF658, ZNF708, ZNF836, ZNF92, ZNG1F, ZPR1, ZSCAN2, ZSCAN29, ZSCAN31, ZWILCH, ZWINT

Column: bcd-23-0182_supplementary_figures_s1-s9_suppsf1.pdf-2-GC-like
Genes (6): IRF4, KLHL6, MSH2, MYD88, PIM1, TBL1XR1

Column: bcd-23-0182_supplementary_figures_s1-s9_suppsf1.pdf-3-LRMP
Genes (8): BPNT1, CD22, CD53, DNAJC10, LAT2, PHF6, SERPINA9, SWAP70

Column: bcd-23-0182_supplementary_figures_s1-s9_suppsf1.pdf-5-Unnamed_5
Genes (9): AIP, BANK1, COPS5, IMMT, LUZP1, N4BP2, NUP210, SEC16A, USP25
